Paper: PMC8362798
Source: Rummagene, which extracts columns of genes from supplementary tables. Genes are given as human symbols even where the study used another organism, and not in the table's order.

Column: Table_9.DOCX-0-Name
Caption: ZFR, SUB1, NPR3, and TARS. All genes have a significant level of haploinsufficiency (see **Supplementary Table 9**)  Click here for additional data file
Genes (95): ADAMTS12, ADAMTS16, ADCY2, AGXT2, AHRR, AMACR, ANKH, ANKRD33B, ATPSCKMT, BASP1, BRD9, BRIX1, C1QTNF3, C5orf22, CAPSL, CCDC127, CCT5, CDH10, CDH12, CDH18, CDH6, CDH9, CEP72, CFAP90, CLPTM1L, CMBL, CTNND2, DAP, DNAH5, DNAJC21, DROSHA, EXOC3, FASTKD3, FBXL7, GOLPH3, ICE1, IL7R, IRX1, IRX2, IRX4, LMBRD2, LPCAT1, LRRC14B, MARCHF11, MARCHF6, MED10, MRPL36, MTMR12, MTRR, MYO10, NADK2, NDUFS6, NKD2, NPR3, NSUN2, OTULIN, OTULINL, PDCD6, PDZD2, PLEKHG4B, PRDM9, PRLR, RAD1, RAI14, RANBP3L, RETREG1, ROPN1L, RXFP3, SDHA, SEMA5A, SKP2, SLC12A7, SLC1A3, SLC45A2, SLC6A18, SLC6A19, SLC6A3, SLC9A3, SPEF2, SRD5A1, SUB1, TAS2R1, TENT4A, TERT, TPPP, TRIO, TRIP13, TTC23L, UBE2QL1, UGT3A1, UGT3A2, ZDHHC11, ZDHHC11B, ZFR, ZNF622
